Paper: PMC11006806
Source: Rummagene, which extracts columns of genes from supplementary tables. Genes are given as human symbols even where the study used another organism, and not in the table's order.

Column: main.nxml--Gene
Genes (7): BTK, CD3D, CD40LG, FOXP3, IL2RG, MAGT1, SH2D1A
